Paper: PMC6237849
Gene lists read by software from the paper's tables and supplementary files (Rummagene). Names were converted to human gene symbols, whatever the organism studied; row order is not kept.

Column: 41525_2018_70_MOESM1_ESM.docx-2-Gene_name
Caption: Our study included **1**  Supplementary Material
Genes (100): ALK APC ATM ATR AXIN2 BAP1 BARD1 BLM BMPR1A BRAF BRCA1 BRCA2 BRIP1 CBL CDC73 CDH1 CDK4 CDKN1C CDKN2A DDB2 DICER1 DIS3L2 EPCAM ERCC2 ERCC3 ERCC4 ERCC5 FANCA FANCB FANCC FANCD2 FANCE FANCF FANCG FANCI FANCL FANCM FH GPC3 HRAS KRAS MAP2K1 MAP2K2 MAX MEN1 MITF MLH1 MRE11 MSH2 MSH6 MUTYH NBN NF1 NF2 NRAS NTHL1 PALB2 PCNA PHOX2B PMS2 POLE PRKAR1A PTCH1 PTEN PTPN11 RAD50 RAD51 RAD51C RAD51D RAD54L RAF1 RB1 RECQL4 RET RIT1 SDHA SDHAF2 SDHB SDHC SDHD SHOC2 SLX4 SMAD4 SMARCA4 SMARCB1 SMARCE1 SOS1 SOS2 STK11 SUFU TMEM127 TP53 TSC1 TSC2 VHL WRN WT1 XPA XPC XRCC3

Column: 41525_2018_70_MOESM1_ESM.docx-3-Gene_name
Caption: Our study included **1**  Supplementary Material
Genes (28): APC ATM BAP1 BARD1 BMPR1A BRCA1 BRCA2 BRIP1 CDH1 CDK4 CDKN2A CHEK2 EPCAM MITF MLH1 MSH2 MSH6 MUTYH NBN PALB2 PMS2 POLE PTEN RAD51C RAD51D SMAD4 STK11 TP53

Column: 41525_2018_70_MOESM1_ESM.docx-4-Gene
Caption: Our study included **1**  Supplementary Material
Genes (39): ALK ATM ATR AXIN2 BLM BRCA1 BRCA2 BRIP1 CBL CDH1 CDKN1C CDKN2A DICER1 DIS3L2 HRAS MAX MLH1 MSH6 NBN NF2 PALB2 PMS2 PTCH1 PTPN11 RAD54L RAF1 RB1 RECQL4 RET SDHA SMARCA4 SMARCE1 SOS2 STK11 SUFU TSC1 TSC2 WRN WT1
